Paper: PMC8299211
Gene lists read by software from the paper's tables and supplementary files (Rummagene). Names were converted to human gene symbols, whatever the organism studied; row order is not kept.

Column: fgene-12-642608.nxml--Gene_symbol
Caption: using univariate analysis (Figure 4B). The hazard ratio of prognostic genes was shown in **Table 1**  Univariate COX regression analysis of TMB related prognostic genes in advanced gastric cancerS100A1SLC22A17APODCCL14FAM19A4GDF6INHANRG2SCGB3A1GHRGLP2RNPR3FGF10AMHR2ESRRG
Genes (15): AMHR2, APOD, CCL14, ESRRG, FGF10, GDF6, GHR, GLP2R, INHA, NPR3, NRG2, S100A1, SCGB3A1, SLC22A17, TAFA4
